Paper: PMC11575450 (part 1 of 2)
Source: Rummagene, which extracts columns of genes from supplementary tables. Genes are given as human symbols even where the study used another organism, and not in the table's order.

Column: mmc3.xlsx-Sheet1-Supplementary_Table_2_Differentially_upregulated_and_downregulated_genes_in_PLWH_blood_samples
Genes (173): ADAM23 AFDN ALPL AMPD2 ANPEP AOC3 APOL4 ARHGAP24 ARL6IP1 ASPM AURKA BAK1 BATF2 BIRC5 BUB1 BUB1B C2 CASP3 CAV1 CCL5 CCNA2 CCNB2 CCNJL CCR6 CCRL2 CD160 CD38 CD8A CD8B CDC20 CDC25A CDC6 CDCA2 CDCA5 CDCA7 CDK1 CDK5RAP3 CENPE CENPM CEP55 CFH CHI3L2 CLASRP COL13A1 COLQ CXCL10 CYP2D6 DAB1 DEPDC1B DIAPH3 DLGAP5 DNAJB11 DSEL DTL E2F7 E2F8 ESCO2 ETV7 EZH2 FABP5 FANCI FBXO6 GABBR1 GBP1 GBP2 GBP3 GBP4 GBP5 GCH1 GMNN GOLGA8O GPR150 GPR157 GRAMD1A GTSE1 HJURP HMMR HOOK2 IDH2 IFI27 IFI35 IFITM1 IFNLR1 IL11RA IL4R ITGA5 KIAA1671 KIF11 KIF14 KIF15 KIF2C KIF4A KIF5C KLHDC7B KPNA2 LAG3 LAP3 LRRC59 MCM4 MELK MGAM MICAL1 MKI67 MTHFD1 MYBL2 MYL5 NCAPH NEFL NKG7 NLRP1 NPEPL1 NUSAP1 P2RY14 PDCD1 PFN2 PGGHG PGLYRP1 PI16 PKMYT1 PLD2 PPARD PRXL2B PSAT1 PSMB9 PSME2 PTGDS PTPN13 RAB3IP RCAN2 RFX2 RHPN1 RRM2 RTP4 SAP25 SHCBP1 SKA1 SLAMF7 SLC27A2 SMIM43 SMTNL1 SNTB1 SOCS1 SPC24 SPSB1 STAT1 STK17A STMN1 STOM TAP1 TARS1 THBD TICRR TK1 TMCC2 TNFRSF25 TOP2A TPM2 TPX2 TRIM69 TSLIG3A TYMS UBE2C UBE2L6 VAMP5 VCAM1 VIPR1 VRK2 WARS1 WNT10A XPC ZDHHC11B ZNF365 ZWINT

Column: mmc4.xlsx-Sheet1-Supplementary_Table_3_Differentially_upregulated_and_downregulated_genes_in_PLWH_BAL_samples
Genes (12): B3GAT1 CD8B CR1 EOMES FRMPD3 GZMH GZMK KLRG1 NKG7 SH2D1A TIGIT VCAM1

Column: mmc5.xlsx-Sheet1-Supplementary_Table_4_Immune_cell_subset_and_proliferation_transcriptional_modules_bracketed_labels_indicates_compartment_source_of_transcriptional_module
Genes (29): AURKA BUB1 BUB1B CCNA2 CCNB1 CCNB2 CDCA5 CDCA8 CDK1 CDK6 CDKN2C CDT1 CENPM CENPN CENPU GINS2 H2AC14 H2AX H3C10 H3C12 H3C13 H3C15 H3C4 KIF2C LMNB1 NDC80 PCNA PTTG1 SMC4

Column: mmc5.xlsx-Sheet1-Unnamed_1
Genes (39): ADTRP ANK3 AQP3 AXIN2 CD40LG CHN1 CMTM8 CRIP2 CTLA4 DPP4 DUSP4 EDAR EPHX2 FBXL16 FHIT GAL3ST4 HKDC1 HPCAL4 ICOS IL2RA IL6ST INPP4B ISM1 LGALS3BP MAL MAN1C1 MB21D2 MEOX1 PI16 PLEKHG5 PRKCA RTKN2 SGPP2 TCEA3 TRAT1 TSHZ2 TSPAN18 VSIG1 WNT7A

Column: mmc5.xlsx-Sheet1-Unnamed_3
Genes (49): ADGRG1 ARL4C CCL5 CD247 CD96 CLIC3 CST7 CTSW EOMES FASLG FCGR3B FGFBP2 GIMAP7 GNLY GZMA GZMB GZMH GZMM HOPX IL18RAP IL2RB ITK KLRB1 KLRC1 KLRD1 KLRF1 KLRK1 MYBL1 NKG7 NLRC3 PLEKHF1 PRF1 PRKCH PRKCQ PTGDR RORA S1PR5 SAMD3 SH2D2A SLAMF7 STAT4 TARP TBX21 TGFBR3 TRA TRD XCL1 XCL2 ZAP70

Column: mmc5.xlsx-Sheet1-Unnamed_4
Genes (80): ACTA2 ACTN4 ADAM7 ADAM8 ADAP1 ADRB2 AHNAK ANXA1 ANXA2 APOBEC3G ARID5B ATP2B4 AUTS2 B4GALT5 BHLHE40 CCL5 CD160 CD300A CD74 CD99 CHN2 CLDND1 CLIC1 CST7 CXCR3 DUSP2 DUSP5 ENC1 EOMES EPHA4 FCRL3 FCRL6 GBP5 GPR183 GPR68 GZMA GZMK HLA-DPA1 HLA-DQA1 HLA-DRB4 HOPX IL10RA IL18R1 IL2RB ITGB1 KLRD1 KLRG1 LAG3 LYAR MAF MAP3K8 MATK MCOLN2 MYO1F NFS1 NINJ2 NPSR1 PACSIN1 PAM PHACTR2 PIEZO1 PLAAT3 PLCG2 PLEK PRDM1 PYHIN1 RGS1 S100A4 SH2B3 SLAMF1 SLC7A5 SMAD3 STOM SYT11 TARP TENT5C TGFBR3 TIGIT ZKSCAN2 ZNF683

Column: mmc5.xlsx-Sheet1-Unnamed_5
Genes (22): ACTN1 ADTRP CCR7 CD248 CELA1 CERS6 CLEC11A EDAR EPHA1 EPHX2 FHIT LRRN3 MAL MMP28 NOG NRCAM PCSK5 PHGDH REG4 SERPINE2 SOX8 TCEA3

Column: mmc5.xlsx-Sheet1-Unnamed_6
Genes (570): ABCG1 ABHD2 ABHD5 ABRACL ACER3 ACO1 ACOT13 ACOT2 ACOX1 ACP2 ACP5 ACSM3 ACTB ACTG1 ACTR10 ACTR2 ADAM10 ADAM17 ADCY3 ADGRE1 ADH5 ADIPOR2 ADISSP ADPGK ADTRP AGPAT2 AGPS AHCYL1 AKR1A1 AKR1B1 ALDH3A2 ALDH9A1 ALDOA ALOX5AP ALPK3 AMIGO2 ANGEL1 ANGPT4 ANKS1A ANO10 ANXA2 ANXA5 AOC3 AP2M1 AP3D1 AP5B1 APC API5 APLP2 APOL1 AQP3 ARAP1 ARF3 ARHGEF5 ARL6IP1 ARMC8 ARPC1B ARPC2 ARPC3 ARPC5 ASAH1 ATG3 ATP10A ATP1B1 ATP2C1 ATP5F1A ATP5F1E ATP5MC3 ATP5MJ ATP5PF ATP6AP1 ATP6AP2 ATP6V0B ATP6V0C ATP6V0D1 ATP6V0E1 ATP6V1A ATP6V1D ATP6V1E1 ATP6V1H ATP9B ATRAID B2M B3GNT7 BBLN BBS2 BCAP31 BLOC1S2 BLVRA BNIP2 BNIP3L BSCL2 BSG C14orf119 C2orf69 C8B CA2 CALM2 CALR CANX CAP1 CAPG CAPN1 CAPRIN1 CAPZA1 CAPZA2 CARD16 CASP1 CASP7 CAT CCDC88A CCND3 CCPG1 CD151 CD164 CD46 CD52 CD59 CD63 CD81 CDC50A CEACAM21 CERT1 CHMP2B CHMP5 CHP1 CISD2 CLIP4 CMAS CNBP CNIH1 COLGALT1 COMT COPZ1 CORO2A COX15 COX4I1 COX5A COX5B COX6B1 COX7A2 COX7C COXFA4 CSDE1 CSTB CTBS CTNNA1 CTNNB1 CTSC CTSD CTSS CYB5R1 CYB5R3 DAD1 DBR1 DDHD1 DDOST DDX60L DECR1 DENND4C DHCR24 DHRS3 DNAJC3 DNASE2 DOCK11 DPY30 DST DTX3L DTX4 DYNLT3 ECH1 ECHDC1 EDEM2 EEF1A1 EFR3A EIF2B3 ELOB EMC3 ENPP4 EPB41L1 ERAP1 ERGIC3 ERP29 ESD ESYT1 ETHE1 EXOC5 FABP4 FABP5 FAM156B FAR2 FARSB FBXL5 FERMT3 FGD5 FHL1 FIG4 FKBP1A FN3KRP FNDC3A FRMD4A FTH1 FTL FUCA1 FUCA2 G6PD GAA GALC GALNT6 GCA GCHFR GCNT1 GDE1 GLB1 GLIPR2 GLRX GLUL GM2A GMFB GMFG GNS GORASP2 GPA33 GPAA1 GPCPD1 GPD2 GPX4 GRB2 GSAP GSTO1 GSTP1 GUSB H2AZ1 HACL2 HADHA HADHB HDAC2 HDDC2 HECTD3 HEXA HEXB HIGD1A HINT3 HK2 HLA-A HLA-B HLA-C HLA-DRB5 HLA-E HMGN2 HNMT HSD17B10 HSDL2 HSP90B1 HTATIP2 IFI27 IFI6 IFIT1 IGF2R IPO8 ISOC2 ITFG1 ITGB8 ITIH5 ITM2B ITPK1 ITSN1 LAMP2 LAMTOR1 LAMTOR3 LAMTOR4 LAMTOR5 LAPTM4A LAPTM5 LARP4 LCP1 LDAH LDHB LEPROT LGALS3 LGALS3BP LGALS9 LIMA1 LIMS2 LIPA LITAF LMAN2 LNPK LRPAP1 LRRFIP1 LTA4H LY6E M6PR MACC1 MAN1A1 MAN2B1 MAN2B2 MCOLN1 MDH1 MGLL MGST3 MIIP MINK1 MKNK1 MLEC MLKL MMD MME MON1B MOSPD2 MPV17 MR1 MRPL34 MSRB1 MT-ATP6 MT-CO1 MT-CO2 MT-CO3 MT-CYB MT-ND1 MT-ND2 MT-ND3 MT-ND4 MT-ND4L MT-ND5 MTHFD1 MTPN MYD88 MYDGF MYL12A MYL12B MYL6 MYO6 NAA20 NAGLU NARS1 NBDY NBR1 NCEH1 NCKAP1L NCOA4 NDUFA5 NDUFA6 NDUFB5 NDUFS3 NDUFS5 NECAP2 NEDD8 NHLRC3 NOP10 NPTN NR1H3 NUCB1 NUDT16 NUPR1 OAZ1 OSBPL11 OSTF1 OSTM1 P4HB PAFAH1B2 PARP4 PARP9 PDLIM5 PEBP1 PEPD PEX19 PFDN1 PFDN2 PFDN5 PGAM1 PGD PGK1 PGM3 PHAF1 PKM PLA2G15 PLAAT3 PLD3 PLEKHB2 PLIN2 PNPLA6 POR PPARG PPIA PPT1 PRDX1 PRDX3 PRDX4 PRDX5 PROS1 PRR13 PSAP PSMA6 PSMA7 PSMB2 PSMD4 PSME2 PSMF1 PTPMT1 PYGB PYURF QSOX1 RAB10 RAB1A RABGGTA RAP1B RBP4 REEP3 REEP5 RETREG3 RHBDD2 RHBDD3 RHEB RHOA RMDN3 RNASEK RNF13 RNF149 RNH1 RPN1 RPN2 RPS6KA1 RRM2B RSPH3 RSU1 RTN3 S100A11 S100A6 SAP18 SCARB2 SCCPDH SCD SCP2 SCPEP1 SDCBP SDHC SEC11A SEL1L SELENOT SERINC1 SERINC3 SERPINB6 SFT2D1 SGK3 SH3BGRL SH3BGRL3 SIK2 SIRAL1 SLC19A3 SLC25A20 SLC27A1 SLC35A1 SLC35E3 SLC35F6 SLC38A12 SLC39A1 SLC46A3 SLC47A1 SLC71A2 SLC7A8 SLC9A1 SMS SNAPC5 SNUPN SNX10 SNX17 SNX2 SNX27 SOAT1 SPAG7 SPARC SPG21 SPN SPPL2A SRP14 SRP9 SSB ST13 STAT2 STT3B STX10 STX12 STXBP2 SUCLG1 SUMF1 SUMF2 SUMO2 SUMO3 SVIL TALDO1 TAPBPL TAX1BP1 TBC1D2 TCAIM TEX2 TFG TFRC TGM2 TGOLN2 THEM6 TIMMDC1 TIPE2 TKT TM9SF2 TMBIM1 TMBIM4 TMBIM6 TMED10 TMED3 TMED5 TMED9 TMEM140 TMEM184B TMEM219 TMEM230 TMEM254 TMEM33 TMEM53 TMEM59 TMEM63A TMSB10 TMSB4X TNFSF12 TNPO1 TOMM6 TOR1B TRIM14 TRMT2A TRPV2 TSEN2 TSG101 TSLIG3A TSNAX TSPAN3 TSPO TTC1 TUBA1B TUFM TXNIP UBASH3B UBB UBE2F UBE2L6 UBE2V2 UBE2W UBL5 UBXN11 UFC1 UGP2 UQCR11 UQCRFS1 UQCRQ USP25 USP30 VAMP3 VAMP8 VAPA VAT1 VDAC1 VMA22 VPS28 VPS29 VPS41 VTI1B YWHAB ZDHHC3 ZMPSTE24 ZNF25 ZNF706

Column: mmc5.xlsx-Sheet1-Unnamed_7
Genes (831): A2M ABCA1 ABCD1 ABHD12 ABL2 ACADVL ACOD1 ACOT11 ACOT9 ACP3 ACSL1 ACSL3 ACSL4 ACTB ACTG1 ACTR1A ADA2 ADAM15 ADAM17 ADAM9 ADAP2 ADGRE2 ADIPOR1 ADM ADORA2B AGAP3 AHCY AHR ALAD ALAS1 ALCAM ALDH1A2 ALDH1L2 ALG3 ANAPC11 ANKRD22 ANO6 ANXA2 ANXA5 AP1S2 AP2M1 AP2S1 APBB3 APEX1 APLP2 APOBEC3A APOBR APP AQP9 AREG ARF1 ARF4 ARFGAP3 ARHGAP18 ARHGEF11 ARHGEF2 ARL2 ARL6IP1 ARL8B ARMCX1 ARPC1B ARPC5 ARRB2 ARSB ARSD ASAP1 ASPH ATF3 ATF4 ATG3 ATG7 ATOSB ATP13A3 ATP1B3 ATP5F1B ATP5MC3 ATP5PB ATP6V0B ATP6V0C ATP6V1B2 ATP6V1C1 ATP6V1F ATP6V1G1 B3GNT5 BACH1 BAG3 BAG6 BAIAP2 BANF1 BATF3 BAZ2B BCKDK BCL2A1 BCL6 BID BLOC1S1 BLVRB BMP2K BMPR2 BST2 BTBD19 C19orf38 C3 C3AR1 C6orf62 C9orf72 CA13 CACNA2D4 CALHM6 CALM1 CALR CALU CAMK1 CANX CAP1 CAPZA2 CASP1 CCDC47 CCL17 CCL2 CCL20 CCL22 CCL3 CCL3L1 CCL4 CCL4L2 CCNL1 CCR2 CCRL2 CCT5 CCT6A CD1E CD209 CD300A CD300E CD300LB CD36 CD44 CD55 CD58 CD93 CDC37 CDC42BPA CDC42EP1 CDC42EP4 CDKN1A CEP170 CFL1 CFLAR CFP CHMP1B CIAO2B CIMAP1B CLCF1 CLDN1 CLEC10A CLEC4E CLEC4F CLEC5A CLIC1 CLMN CLN8 CLTA CMKLR1 CNDP2 COMMD9 COPE COPG1 CORO1B COX6A1 COX8A COXFA4L3 CPPED1 CREB5 CRIP1 CRTAP CSF1R CSNK1A1 CSRNP1 CTBP2 CTNNA1 CTNNB1 CTNND1 CTSA CTSZ CTTNBP2NL CUX1 CX3CR1 CXCL10 CXCL2 CXCL3 CXCL8 CXCL9 CYB5D1 CYBRD1 CYC1 CYFIP1 CYP1B1 CYP2S1 DAGLB DBI DCLRE1B DCUN1D3 DDX41 DDX5 DEGS1 DENND5A DHRS9 DLG4 DNAJA1 DNAJB5 DNASE1L1 DOCK4 DOLK DOLPP1 DOT1L DPP3 DPYD DPYSL2 DSC2 DSE DUSP1 DUSP23 DUSP6 DYSF EFTUD2 EGR1 EGR2 EIF1 EIF4A1 EIF4A3 EIF4E EIF4EBP1 EIF4G2 EIF5 EIF6 ELOVL1 EMILIN2 EMP1 EMP3 ENG ENO1 EOLA2 EPB41L3 EPS8 EREG ERP44 ETF1 ETS2 ETV3 ETV5 F11R F13A1 FAM32A FAM50A FCAR FCN1 FERMT3 FES FGL2 FHL3 FIBP FILIP1L FKBP15 FLNA FLOT1 FMN1 FNDC3B FNIP2 FOS FOSB FOSL1 FRY FUOM FXYD6 GABARAP GADD45B GAL3ST4 GALK1 GAPDH GAS2L1 GASK1B GBA1 GBGT1 GBP1 GFRA2 GHITM GK GNAI2 GNAQ GNG5 GPAT3 GPCPD1 GPR108 GPR132 GPR84 GPX4 GRB2 GRINA GSTO1 GTF2B GTF3C6 H3-3A H3-3B HAUS4 HAVCR2 HDLBP HEBP1 HGF HGSNAT HIF1A HK1 HLA-DQA1 HLX HM13 HNRNPC HRH1 HS3ST1 HSBP1 HSD17B4 HSP90AB1 HSPA1A HSPA1B HSPA8 HSPB1 ICAM1 IDH3G IER2 IER3 IFI35 IFIH1 IFIT2 IFITM3 IFNGR1 IL10 IL10RA IL10RB IL18 IL1A IL1B IL1RAP IL1RN IL3RA IL6 ILK IMPACT IMPDH1 IQGAP1 IQSEC2 IRAK2 IRF7 ISG15 ITGA5 ITGAM ITGAV ITGB2 ITPRIPL2 JAG1 JOSD2 JUN JUNB KANSL1L KARS1 KCNE1 KCNMB1 KCNQ1 KDELR1 KDELR2 KDM6B KIF1B KIFC3 KLF4 KSR1 LACC1 LAMB3 LAMP3 LAP3 LAPTM4A LDLRAD3 LGALS1 LGALS9 LHFPL2 LILRA1 LILRA2 LILRB2 LILRB3 LILRB4 LIMS1 LMNA LOXL3 LPAR6 LRMDA LRRC25 LST1 LTAP1 M6PR MACROH2A1 MAFB MAFF MAFG MAMDC2 MAN2B1 MAP1LC3B MAP1S MAP2K3 MAP3K20 MAP3K8 MAPK6 MAPRE1 MASTL MBOAT7 MCTP1 MDH2 MERTK METTL1 MFSD1 MFSD2A MGAT1 MID1IP1 MILR1 MLH1 MLST8 MMP14 MOB1B MPDU1 MPP1 MRPL18 MRPL24 MRPS24 MTCH2 MTHFD2 MX1 MX2 MXD1 MYD88 MYDGF MYO15B MYO1F NAA38 NAGA NAGK NAIP NAMPT NANS NAPA NAPRT NAV1 NBN NCKAP5L NCOA4 NCR3LG1 NCSTN NDRG2 NDUFB10 NDUFB2 NDUFB7 NDUFS2 NDUFS7 NELFCD NEU4 NFE2 NFE2L2 NFIC NFIL3 NFKB1 NFKBIA NFKBID NFKBIE NFKBIL1 NFKBIZ NHSL1 NIBAN2 NINJ1 NKIRAS2 NLRP12 NLRP3 NME2 NOC4L NOCT NOD2 NOTCH2 NPL NQO2 NR4A3 NRIP3 NUMB NUTF2 OAS3 OCIAD1 OLFML2B OR2B11 OS9 OSGIN1 OSM OTUD1 OXSR1 P2RX4 P2RX7 P2RY11 P2RY13 P2RY6 P4HA1 P4HB PABPC1 PACSIN2 PADI2 PAFAH2 PAK1 PALD1 PAPSS1 PAPSS2 PARK7 PDGFB PDIA3 PDLIM5 PDLIM7 PDXK PELI1 PELI2 PEPD PFKL PFN1 PGRMC1 PHB1 PHC2 PHETA1 PHLDA2 PHLDB1 PHYH PICALM PIM3 PIPOX PKM PLAUR PLBD2 PLCB2 PLEK PLEKHB2 PLEKHM2 PLEKHO2 PLIN3 PLK2 PLK3 PLOD3 PLSCR1 PLXNA2 PLXNB2 PMAIP1 PMF1 PNKD PNP PNRC1 POLR2E POMP PON2 PPA2 PPARD PPFIBP1 PPID PPIF PPP1R10 PPP1R15A PPP1R15B PRCP PRDX1 PRSS36 PRXL2C PSEN1 PSENEN PSMA1 PSMA4 PSMA6 PSMB3 PSMB5 PSMB6 PSMC1 PSMC2 PSMC3 PSMC4 PSMD1 PSMD14 PSMD4 PSTPIP2 PTGER2 PTGES3 PTGS1 PTGS2 PTPRE PTTG1IP PUF60 PVR QKI QPCT RAB1A RAB32 RAB3D RAB5C RAB6A RAB7A RAB8A RAC1 RALA RALB RAPGEF2 RAPH1 RASA4 RASA4B RASGEF1B RASSF4 RBM42 RBM8A RBPJ RCAN1 RCBTB2 RELT RENBP RFX2 RGL1 RGL2 RGS10 RGS19 RGS2 RHOA RHOC RIN1 RIPK2 RIT1 RNASE1 RNASEK RNF13 RNF181 RNH1 RP2 RPS6KA4 RREB1 RSAD2 S100A10 S100A11 S100A4 S100A6 S100A8 S100B S1PR2 SAMHD1 SAT1 SBF2 SCARB1 SDC2 SDC4 SDCBP SDCCAG8 SDHB SDS SDSL SEC22B SELENOK SELENON SEMA4A SEMA6B SERF2 SERPINB1 SERPINB8 SERPINE1 SERPINF1 SERTAD1 SESTD1 SGK1 SH3BGRL3 SH3BP2 SLC16A10 SLC16A3 SLC19A1 SLC22A13 SLC22A4 SLC25A11 SLC25A19 SLC25A25 SLC25A3 SLC25A37 SLC25A6 SLC2A6 SLC37A2 SLC38A6 SLC38A7 SLC3A2 SLC40A1 SLC43A2 SLC43A3 SLC44A1 SLC6A12 SLC8B1 SLFN11 SNAI1 SNCA SNRPB SNX4 SOCS3 SOD2 SPHK1 SPRED2 SPTSSA SQOR SQSTM1 SRA1 SRGAP1 SRGN ST14 STAB1 STARD8 STIP1 STK38L STX11 STX4 STX6 STXBP2 SYNPO2 TADA3 TAGLN2 TAX1BP3 TBXAS1 TCIRG1 TCOF1 TCP1 TET2 TEX14 TFE3 TGFBI TGFBR1 THAP2 THOC6 TICAM1 TIMP1 TKT TLR2 TLR5 TM2D2 TM6SF1 TMBIM6 TMED1 TMED9 TMEM106A TMEM109 TMEM147 TMEM150A TMEM176B TMEM205 TMEM39B TMEM51 TMEM70 TMSB10 TMX2 TNF TNFAIP6 TNFAIP8 TNFRSF10B TNFRSF10D TNFSF12-TNFSF13 TNFSF13B TNS1 TOM1 TP53BP2 TPD52L2 TPI1 TPM3 TPM4 TPMT TPP1 TPRA1 TPT1 TRAF1 TRAP1 TRIB1 TRIM25 TRIP10 TSC22D2 TTC7A TTYH2 TTYH3 TUBA1C TUBB TUBB4B TUBB6 TUBGCP2 TWF2 TYMP UBAC2 UBAP1 UBAP2L UBC UBE2D1 UBE2D3 UBE2L3 UPP1 UQCRC1 VASH1 VCAN VDAC1 VDR VEGFA VIM VPS35 VPS8 VSIR WDR13 WDR45B WDR83OS WSB1 WTAP XAF1 XBP1 XRCC6 YBX3 YIF1B YWHAE YWHAG YWHAH ZBTB46 ZBTB48 ZC3H12A ZFHX2 ZFHX3 ZFP36 ZFYVE16 ZMIZ1 ZNF267 ZNF385A ZNF618 ZNF672 ZNF710 ZSWIM6 ZYX

Column: mmc5.xlsx-Sheet1-Unnamed_8
Genes (672): ABHD4 ACSF2 ADAM28 ADD1 ADD2 ADGRG5 ADK AFF3 AFTPH AHNAK2 AICDA AIM2 AKAP11 ALDH16A1 AMDHD2 AMFR AMN1 ANGPTL1 ANKRD10 ANKRD13A ANKRD33B ANKRD37 AP1S3 ARHGAP17 ARHGAP24 ARHGAP25 ARHGAP27 ARID1B ARID3A ARL14EP ARL17A ATAD2B ATE1 ATG16L2 ATOSA ATP11C B4GALT1 BAIAP3 BANK1 BASP1 BBS10 BCAR3 BCAS1 BCAS4 BCL11A BEND4 BICD1 BIK BLK BLNK BMF BOD1L1 BTLA BTN2A2 C11orf24 CACNA1D CACNA1E CAMK1D CARMIL3 CASP10 CASP8AP2 CASP9 CBFA2T3 CCDC141 CCDC32 CCDC50 CCNB1IP1 CCR7 CD180 CD19 CD22 CD24 CD27 CD37 CD38 CD47 CD48 CD72 CD79A CD79B CD82 CDCA7L CDK14 CELSR1 CEP126 CEP43 CERS4 CHD7 CHI3L2 CHST15 CHST2 CIITA CLCN6 CLEC17A CLIP2 CMTR2 CNKSR1 CNPPD1 CNR1 CNR2 COBLL1 COCH COL19A1 COL4A3 COL4A4 COL9A2 COL9A3 COMMD3 COX10 CPNE5 CR2 CREBRF CSK CSNK2B CXCR5 CXXC5 CYB561A3 CYBC1 CYRIA CYTH4 CYTIP DAPP1 DBNL DCLRE1C DDX21 DENND3 DENND4B DENND5B DEPDC5 DERL3 DEXI DGKD DGKG DHTKD1 DMXL1 DNAH8 DNAJC10 DNAJC4 DNHD1 DNMBP DOP1B DUS2 DUSP22 E2F5 EAF2 EBF1 EBI3 ECD ECE1 EEF1B2 EEF1G EEF2 EFCAB13 EFHC1 EGLN2 EHD3 EHMT1 EIF2S3 EIF3F EIF3L ELK3 ELL3 ELMO1 EME2 EML6 ENTPD1 EPHA4 ERC1 FAM117B FAM13B FAM167A FAM20B FAM216A FANCA FANCD2 FARP2 FAU FBRS FBXO10 FCHSD2 FCMR FCRL1 FCRL2 FCRL3 FCRL4 FCRL5 FCRLA FLNB FMNL3 FUT7 FUT8 GANC GAPT GATAD1 GATM GBP4 GDF7 GEN1 GFOD1 GNG7 GPBP1 GPR18 GPR34 GPT2 GRAMD1C GRAP GRAPL GRK6 GTF2H1 GZF1 HDAC9 HERPUD1 HHEX HID1 HLA-DOB HMG20A HOXC4 HRK HSD11B2 HSF5 HSH2D HSPG2 HTR3A HVCN1 IDI1 IER5 IFNLR1 IGF2BP3 IGLL5 IL16 IL18BP IL24 IL7 ILDR1 ILRUN INPP5B INPP5D INPP5F IQSEC1 IRAG2 IRF8 ISG20L2 ITGB7 ITPR1 ITSN2 IVD IZUMO4 JADE3 JCHAIN KAT2A KBTBD8 KCNN4 KDM4B KDM4C KIAA0319 KICS2 KLF10 KLF8 KLHL24 KLHL5 KLHL6 KNTC1 LAMA5 LARGE1 LARGE2 LCLAT1 LHPP LIMD1 LIMD2 LOC102723407 LPAR5 LPCAT1 LPGAT1 LPIN1 LRCH1 LRP2BP LRRC18 LRRC56 LRRK1 LRRK2 LRWD1 LY9 MACROD2 MAP3K1 MAP3K14 MAP4K4 MARF1 MAST3 MBD4 MCM5 MCOLN2 MDM4 MED13L MED22 MEF2C MEGF8 METTL4 MFF MICAL3 MIF4GD MIMS1 MIOS MKNK2 MKRN1 MOB1A MOB3A MRRF MS4A1 MSTO1 MTCL2 MTHFR MTMR8 MTPN MTSS1 MUC16 MYCBP2 MZB1 NAXE NCOA3 NEIL1 NEK6 NEURL4 NFATC1 NFE2L1 NFX1 NIBAN3 NIN NIPAL2 NIPSNAP3B NOC3L NPIPB11 NPIPB12 NT5C3B NUAK2 NUDT4 NUMBL NUP210 NUP88 OGT ORAI2 OSBPL10 OSER1 OXA1L P2RX5 PALM2AKAP2 PARM1 PARP1 PARP14 PARP15 PARP3 PASK PAX5 PCDHGC3 PCED1B PDPK1 PEA15 PEAK1 PFKFB2 PFKM PHF20 PHKB PIGT PIK3AP1 PIK3C2B PIK3CG PIK3R6 PIKFYVE PILRB PIM2 PIP4P1 PKIG PLAC8 PLCE1 PLCG2 PLEKHF2 PLEKHG1 PLEKHG2 PLEKHG7 PLEKHJ1 PLPP5 PLXNC1 PNISR PNOC POLM POU2AF1 POU2F2 PPP1R9A PRAG1 PRDM2 PRICKLE1 PRICKLE2 PRKCB PRKD3 PRMT2IP PROX1 PRR14L PRSS16 PTCH1 PTK2 PTK2B PTP4A3 PTPN1 PTPRS PXK QRSL1 RAB29 RAB30 RAB3GAP1 RABEP2 RABGAP1 RABGAP1L RAC2 RACK1 RALGPS2 RAPGEF1 RASGRP2 RASGRP3 RASSF2 RASSF3 RBM6 RCSD1 REPIN1 RFX3 RFX5 RGMB RHBDD1 RHBDF2 RHOBTB2 RIC1 RIPOR2 RIPOR3 RNASET2 RND1 RNF141 RNF43 RPA2 RPL10A RPL11 RPL12 RPL13A RPL18 RPL18A RPL19 RPL21 RPL23 RPL23A RPL27 RPL27A RPL29 RPL3 RPL31 RPL32 RPL35A RPL36 RPL38 RPL39 RPL4 RPL5 RPL6 RPL7A RPL8 RPL9 RPLP0 RPLP2 RPS10 RPS11 RPS14 RPS15 RPS16 RPS18 RPS23 RPS27 RPS28 RPS3A RPS4X RPS5 RPS7 RPS8 RPSA RTN4IP1 RUBCN RUBCNL S100PBP SAMD4A SASH3 SCAF4 SCAMP5 SCIMP SCN3A SCRN1 SEL1L3 SELL SEMA4B SEMA7A SESN3 SETBP1 SETDB1 SETX SFT2D2 SGPP1 SH2D3C SH3BP5 SH3RF1 SHCBP1 SHISAL2A SHMT2 SIGLEC10 SIGLEC6 SINHCAF SIPA1 SIPA1L1 SIPA1L3 SLC15A2 SLC25A42 SLC35B2 SLC39A3 SLC44A2 SLC6A9 SLC9A7 SLCO5A1 SMAP2 SMARCB1 SMC6 SMIM14 SNAP23 SNED1 SNN SNRPA1 SNX22 SNX25 SNX5 SOX5 SP100 SP110 SP140 SP140L SPACA9 SPIB SPIN3 SPPL2B SPTBN1 SREBF2 SRGAP2 SSPN ST6GAL1 ST6GALNAC4 ST8SIA4 STAMBPL1 STAP1 STRADA STRBP STX7 SUB1 SUGP2 SUN1 SWAP70 SYMPK SYNPO SYPL1 SYVN1 TAF7 TBC1D17 TBC1D22A TBC1D9 TBC1D9B TCEA1 TCF3 TCF4 TCOF1 TCP11L2 TCTN3 TEC TEP1 TERF2 TEX9 TFEB TIAM2 TIFA TLE3 TLN1 TLR10 TLR6 TLR9 TMCC3 TMED8 TMEM131 TMEM131L TMEM154 TMEM156 TMEM268 TMT1A TNFRSF13B TNFRSF13C TNFRSF17 TNFSF9 TNR TOR3A TP53INP1 TP63 TPCN1 TPCN2 TPD52 TRABD TRAF3 TRAK1 TRAM2 TRIB3 TRIM38 TRPM7 TRPV3 TRRAP TSPAN33 TTC17 TTC21A TTC9C TTLL3 TTN TUT4 TXNDC5 UBA7 UBE2J1 UBE2N UBR7 UCP2 UGCG UGT8 UNC45A USP24 USP48 USP6NL UTS2B UVRAG VAV2 VOPP1 VPS13C WASHC4 WDFY1 XKR8 ZBTB18 ZBTB32 ZBTB38 ZBTB40 ZCCHC7 ZDHHC21 ZDHHC23 ZFAND6 ZHX2 ZMIZ2 ZNF141 ZNF160 ZNF165 ZNF19 ZNF296 ZNF322 ZNF343 ZNF395 ZNF460 ZNF532 ZNF550 ZNF581 ZNF608 ZNF627 ZNF687 ZNF736 ZNF737 ZNF813 ZNF827 ZNF860 ZNF891 ZNG1E ZSCAN30 ZYG11A

Column: mmc5.xlsx-Sheet1-Unnamed_9
Genes (62): ADAM19 AFDN ANK3 AP3M2 ARID5B ASB2 CCR4 CCR8 CD109 CD4 CD40LG CD5 CD59 CD82 CTSL CXCR5 CYTH1 DGKA DHRS3 F5 FAAH2 FBLN7 FOXP1 FOXP3 GK GRPEL2 GSTK1 HLF ICOS IL17RB IL6R KLF7 LEF1 LIMS1 LRRC8C MAF MAL MAP3K1 MFHAS1 MITD1 NR3C1 PCSK7 PIK3IP1 PLAT PLEKHG3 PLIN2 RABGAP1L RASGRP3 REXO2 SELL SENP7 SERINC5 SESN3 STING1 TBXAS1 TNFRSF18 TNFRSF4 TSHZ2 TSPAN2 UCP2 VPS39 ZNF785

Column: mmc5.xlsx-Sheet1-Unnamed_10
Genes (32): ADAT1 AKNA APOBEC3C APOBEC3G BTN3A2 BTN3A3 CEMIP2 CRTAM CST7 DTHD1 ENC1 EOMES FAM53B FGR GAS7 GGA2 GNLY GZMH GZMK HERPUD2 HLA-DQA1 LGR6 LITAF MTSS1 PATL2 SETBP1 SLA2 SYTL3 TUBA4A VCAM1 WNK1 ZBTB4

Column: mmc5.xlsx-Sheet1-Unnamed_11
Genes (18): ARRDC3 BCORL1 CAMK2D CAMTA2 CDC42EP3 CKAP5 FOSL2 GPR65 H1-4 HMGCR IKZF2 MAEA PIP4K2A PTPN22 RBL2 SATB1 SLC4A10 ZC3H7B

Column: mmc6.xlsx-Sheet1-Supplementary_Table_5_Cytokine_activity_transcriptional_modules
Genes (164): ACOD1 ANXA5 APOL1 APOL2 APOL3 APOL6 BAK1 BCL2 BCL2L1 BHLHE40 BST2 BTN3A3 CAPN2 CARD6 CASP1 CASP3 CASP8 CCL2 CCL3 CCL4 CCL5 CCL7 CCR5 CD14 CD274 CD38 CD40 CD80 CD83 CD86 CDKN1A CH25H CLEC4E CMPK2 CREM CSF2 CX3CL1 CXCL10 CXCL11 CXCL2 CXCL3 CXCL6 CXCL8 CXCL9 DAXX DHX58 DICER1 EBI3 EIF2AK2 GBP1 GBP2 GBP3 GBP4 GBP5 GBP6 GBP7 GDF3 GNB4 GZMH HERC5 HLA-A IDO1 IFI16 IFI27 IFI6 IFIH1 IFIT1 IFIT1B IFIT2 IFIT3 IFITM1 IFNAR1 IFNG IFNGR1 IFNK IL10 IL12A IL12B IL13 IL1B IL1R1 IL2 IL24 IL27 IL4 IL5 IL6 IRAK4 IRF1 IRF3 IRF7 IRF9 ISG15 ISG20 ITGAX ITGB3 MCM6 MMP9 MX1 MX2 MYC MYD88 NDUFA13 NFATC1 NFKBIE NMI NNMT NOCT NOD1 NOD2 NOS2 NT5C3A NUB1 OAS1 OAS2 PARP10 PARP12 PARP14 PARP9 PDCD1 PLAAT4 PMAIP1 PML PRDM1 PRL PTGS2 REL RIGI RIPK2 RNASEL RND3 RSAD2 SH2D1B SIDT1 SIRPB1 SLC39A14 SLFN13 SOCS1 SPP1 STARD4 STAT1 STAT2 STAT4 THBS1 TIMP1 TLR3 TLR7 TLR8 TLR9 TNF TNFRSF10A TNFRSF4 TNFSF10 TNFSF4 TRAF6 TRIM14 TRIM21 TRIM38 UBA7 UBE2E2 USP18 XAF1 ZBP1 ZDHHC14

Column: mmc6.xlsx-Sheet1-Unnamed_1
Genes (721): ABCC1 ACE2 ACLY ACO1 ACOD1 ACTB ADA2 ADAMTS8 ADAMTS9 ADCY7 ADGRG2 ADM ADORA2A AGER AHR AIF1 AIM2 ALDH1A3 ALOX5AP ALPL ANGPTL4 APOBEC3G APOL1 APOL6 ARAP2 AREG AREL1 ARFGAP3 ARL6IP5 ASS1 ATF3 ATF4 ATG3 ATG5 ATP2A2 B2M BACH1 BACH2 BAK1 BATF2 BAX BCL2 BCL2A1 BCL2L1 BCL2L11 BCL3 BECN1 BID BIRC2 BIRC3 BLNK BRCA2 BST1 BST2 BTG1 BTN3A1 BTN3A2 BUD23 C1QA C1QB C1QC C1R C2 C3 C5AR1 CALCA CALCOCO2 CALHM6 CAMK4 CAPN1 CARD6 CASP1 CASP10 CASP3 CASP4 CASP5 CASP7 CASP8 CASP9 CCL1 CCL11 CCL13 CCL17 CCL18 CCL19 CCL2 CCL20 CCL22 CCL25 CCL26 CCL3 CCL3L3 CCL4 CCL5 CCL7 CCL8 CCNA1 CCND2 CCND3 CCR1 CCR2 CCR3 CCR4 CCR5 CCR6 CCR7 CCRL2 CD14 CD163 CD1D CD2 CD200 CD209 CD274 CD276 CD38 CD4 CD40 CD40LG CD44 CD5L CD63 CD68 CD72 CD74 CD80 CD83 CD86 CDC25A CDC25B CDKN1A CDKN2A CEACAM1 CEBPD CFB CFLAR CFP CGAS CH25H CHAC1 CHI3L2 CHST11 CIITA CISH CLEC10A CLEC2D CLEC4E CLEC5A CLEC7A CLIC4 CMPK2 CORO1A COXFA4L3 CREM CSF1 CSF1R CSF2 CSF2RB CSF3 CSK CTSB CTSC CTSH CTSS CTSZ CX3CL1 CX3CR1 CXCL1 CXCL10 CXCL11 CXCL13 CXCL16 CXCL17 CXCL2 CXCL3 CXCL5 CXCL6 CXCL8 CXCL9 CXCR3 CXCR4 CYBA CYBB CYLD CYRIA CYSLTR2 CYTIP DAPK1 DAXX DDX5 DDX60 DDX60L DECR1 DEPP1 DHX9 DIABLO DICER1 DNASE1L3 DOK1 DPP4 DRG1 DTX3L DUSP4 DUSP5 E2F4 E2F5 EBI3 ECE1 EDN1 EGR2 EIF2AK2 ELAVL1 ELK1 ENO1 ENTPD1 ERAP1 ERAP2 ESM1 ETS2 ETV7 EXT1 FAM107A FAS FASLG FBP1 FBXO5 FCER1G FCER2 FCGR1A FCGR2A FCGR2B FCN1 FGL2 FKBP1A FKBP5 FLAD1 FLT1 FMNL2 FOXP3 FPR2 FTH1 FTL FURIN FXN FZD2 GAD1 GADD45B GART GBP1 GBP2 GBP3 GBP4 GBP5 GBP6 GBP7 GCH1 GFAP GFM1 GGT5 GJA5 GLA GLIPR2 GLS GLUL GMPR GNA13 GNA14 GNAI2 GNB4 GNG2 GPR19 GPR85 GRK2 GSDMD GZMB H4C9 HAS2 HBEGF HCAR2 HCAR3 HCK HERC6 HIF1A HIRA HK2 HLA-A HLA-B HLA-C HLA-DMA HLA-DMB HLA-DOA HLA-DOB HLA-DQA1 HLA-DQB1 HLA-DRA HLA-DRB1 HLA-DRB5 HLA-E HLA-F HLA-G HP HSP90AA1 HSP90AB1 HSPA5 HSPA8 HSPD1 ICAM1 IDO1 IDO2 IER2 IER3 IFI16 IFI27 IFI30 IFI35 IFI44 IFI44L IFI6 IFIH1 IFIT1 IFIT1B IFIT2 IFIT3 IFIT5 IFITM1 IFITM2 IFITM3 IFNG IFNGR1 IFNGR2 IFNK IGFBP4 IKBKE IL10 IL10RA IL12A IL12B IL12RB1 IL12RB2 IL13 IL13RA1 IL15 IL15RA IL17RA IL18BP IL18R1 IL18RAP IL19 IL1B IL1R1 IL1RN IL2 IL21 IL23A IL23R IL25 IL27 IL2RA IL2RB IL31RA IL32 IL33R IL3RA IL4 IL4I1 IL4R IL5 IL6 IL6R IL7 IL7R IL9 INSRR IRAK1 IRAK2 IREB2 IRF1 IRF2 IRF3 IRF4 IRF5 IRF7 IRF8 IRF9 ISG15 ISG20 ITGA4 ITGA5 ITGAL ITGAM ITGAX ITGB1 ITGB2 ITGB3 ITPK1 ITPR1 JAK2 JAK3 JUN JUNB KARS1 KCTD12 KDR KLF1 KLF2 KLF6 KLRG1 KMO KRT14 KRT17 KYNU LAG3 LAMP3 LAT2 LCN2 LCP2 LDHA LDLR LGALS3BP LGALS9 LGALS9B LIF LIFR LIMK1 LST1 LTA LTB LY6E LY75 LY96 LYN MAFF MAP2K1 MAP3K8 MARCHF1 MARCKSL1 MAX MCHR1 MDM2 MED15 MEFV MICA MLKL MMP1 MMP10 MMP12 MMP13 MMP25 MMP3 MMP9 MNDA MRC1 MSR1 MT1A MT1E MT1F MT1G MT1M MT2A MTHFD2 MUC1 MUC4 MX1 MX2 MXD1 MYC MYD88 MYH7 MYH9 NAMPT NBN NCF2 NCR3 NEDD9 NEURL3 NFE2L3 NFKB1 NFKB2 NFKBIA NFKBIB NFKBIE NFKBIZ NGF NLRC5 NLRP3 NMI NOD2 NOS2 NPPA NR4A3 NTRK1 NUP98 OAS1 OAS2 OAS3 OASL ODC1 OGFR OPTN OSM P2RY14 P2RY6 PANX1 PARP14 PARP9 PARVG PCDH17 PCSK1 PCTP PDCD1 PDCD1LG2 PDE3B PEA15 PFKFB3 PHACTR2 PHF11 PIGR PIM1 PIM2 PIM3 PKM PLA2G2A PLA2G7 PLAAT4 PLAU PLAUR PLEK PLSCR1 PMAIP1 PML POMP PPIA PRAME PRDM1 PRF1 PRKCA PRKCD PRKCQ PRL PSMA2 PSMA4 PSMA6 PSMB10 PSMB2 PSMB8 PSMB9 PSME1 PSME2 PSME3 PSMF1 PTAFR PTGES PTGES2 PTGS2 PTPN1 PTPN6 PTX3 RAB20 RAB27A RAB3C RAC2 RAP2B RARRES1 RB1 RBCK1 RELA RELB RFX5 RGS1 RIGI RIPK1 RIPK2 RNF114 RNF31 RSAD2 RTP4 RUNX2 RUNX3 S100A10 S100A7 S100A8 S100A9 S1PR1 S1PR2 S1PR3 SAMD9 SAMHD1 SBNO2 SCIMP SCLY SEC11A SEC61A1 SELE SELL SELP SEMA4A SEMA7A SEPTIN4 SERP1 SERPINA1 SERPINB9 SERPINE1 SERPING1 SERPINH1 SIX1 SLAMF1 SLC11A1 SLC12A3 SLC15A3 SLC16A3 SLC1A3 SLC1A5 SLC28A2 SLC4A4 SLC52A2 SLC6A6 SLC8A1 SLFN12L SLFN5 SMAD7 SMARCB1 SNAI1 SOAT1 SOCS1 SOCS2 SOCS3 SOD2 SP100 SP110 SPI1 SPP1 SRP54 SSBP1 ST6GAL1 ST6GALNAC4 STAT1 STAT2 STAT3 STAT4 STAT6 STING1 STX11 TAP1 TAP2 TAPBP TAPBPL TBX21 TBXAS1 TCIRG1 TFRC TGFB1 TGFBR1 TGIF1 THBS1 THEMIS2 THPO THY1 TICAM1 TIMP1 TLR1 TLR2 TLR3 TLR4 TLR6 TLR7 TLR8 TLR9 TMEM140 TMEM171 TNF TNFAIP2 TNFAIP6 TNFRSF10A TNFRSF10B TNFRSF11B TNFRSF12A TNFRSF14 TNFRSF1A TNFRSF1B TNFSF10 TNFSF11 TNFSF13 TNFSF13B TNFSF15 TOP1 TPI1 TRAF2 TRAF6 TRAFD1 TREM1 TREML2 TRIB2 TRIM21 TRIM22 TSPAN33 TUBB3 TUNAR TXK TYMP TYROBP UBA2 UBD UBE2D1 UBE2L6 UCP2 USP18 USP6NL VCAM1 VEGFA VEGFC VIM VRK2 VSNL1 WARS1 WDFY1 XAF1 XCL1 ZEB2 ZFP36 ZFX ZYX
